Gene lists read by software from the paper's tables and supplementary files (Rummagene). Names were converted to human gene symbols, whatever the organism studied; row order is not kept.

Genes (15): MYBL2, KRT17, TBP, CKAP2, RAD54L, THSD1, RFC3, CDKN1A, CSRNP1, FAM111B, GSTT2, FBXO22, HMBS, MDM2, GOLGA8A
Column: 109_2020_1937_MOESM1_ESM.xlsx-Primer_sequences-Unnamed_1
Caption: (XLSX 68 kb)

Genes (2443): PAG1, ANKLE2, NUP153, KRI1, APLN, ZNF33B, ZGPAT, CNIH2, BMERB1, SCPEP1, IGHMBP2, MTHFSD, FILIP1L, FOS, PKMYT1, IL12A, COPS8, DDB1, HEXB, BAX, SRGAP2, MTA3, NUAK2, SKP1, POLR2K, KIAA1671, EIF4ENIF1, OST4, LBH, BBX, TEX30, WIPF1, RABL2B, CCDC121, MKKS, FAM53C, COMMD7, MASP1, SCRIB, ZNF398, STRBP, METTL23, PLAA, MORF4L1, PPCDC, ACACB, MORN4, HSP90B1, PNRC1, SWI5, CD276, EIF2B5, DEPDC1B, PPP1R11, RASGRP3, SQLE, RHOQ, IMP3, MLLT3, PSMD2, COL11A2, RTL5, TBC1D10A, FLOT1, DEGS1, ZEB1, SLC12A4, KCTD17, CDC42EP5, C9orf40, CNN2, DDX52, CEBPD, PDCD10, UBE2C, LRRC20, PHF14, RWDD2B, PRPF38B, MFSD8, LTV1, SIRT5, SYNCRIP, DBF4B, NFU1, RBM15B, ABITRAM, TIGD3, MOGS, IMPDH1, SNRPA1, FBLN2, ITM2B, ERI2, HSP90AB1, GNL2, DAZAP2, UBXN8, FGFR1, LARP6, PIERCE1, ABHD8, PLSCR3, TNFRSF10A, ZNF560, UBE2R2, BOLA1, TMEM168, BRK1, SMIM19, MEIS2, THOC7, HSPA12A, HIVEP3, SH3KBP1, FHL1, TMED1, COXFA4, TXNRD3, HARS2, ATF7IP, TMEM165, SRP54, COX14, ESF1, KIAA1614, PMPCB, PDE4B, PDCD2, S100B, TWIST2, RTCB, SUMF2, CCDC47, H4C9, SAMD4A, MTO1, SDHA, CNNM4, MLLT10, ZPR1, PEX2, BCAS2, TGFBR3L, QTMAN, ZNF480, ZNF248, TRIP13, PARD6A, DCBLD2, CSTPP1, PLEKHO2, DKK1, VAMP4, VRK3, SARAF, RRAD, ARHGAP17, C1QTNF6, CHTF8, LRIG2, C15orf40, HACD3, PGF, C1GALT1C1L, SDC4, UBAP1L, MAGI3, EHD1, CHN2, FAM9C, CTPS2, SLC26A1, PARD6G, GPX1, H2BC11, SLC39A14, UMPS, NCSTN, SLC11A2, IFT46, FXR2, SFPQ, PEDS1, PLAUR, MVB12B, GLRB, ZNF768, VSIG10, PCBP4, CLCA2, NOL11, RHOB, LUC7L2, DNAJB12, MMP1, TMEM185B, EMC8, SEC62, ATP1A1, NFIC, RCN2, MUTYH, SPATA17, STEAP1, PDIA6, SCAF4, DHRS7, TWSG1, ARMCX4, RAD51D, INO80C, SMARCD2, AMOTL2, CTSB, FAHD1, ZFP69, ASPH, TUBGCP5, SYAP1, CHD1, ABCF2, SYPL1, STEAP3, ZNF263, ALDH18A1, IMMP2L, TIMP3, CYP3A7, LIG1, NELFE, FMO1, TLCD3A, ULK3, ODR4, RAB35, EEF1E1, ATP6V1H, CHPT1, HLX, PPP2R3C, P4HTM, SPHK1, PTGIR, MC1R, PPT1, FRK, BBS10, EIF2A, STAMBP, PRPF39, FASN, NADSYN1, PPP1R2, PCLAF, SGPP1, PAF1, PEX11A, MDP1, RPS6, ETFRF1, SLC10A6, TAS1R1, RHBDD1, CD34, CTSL, HSF2, HSBP1, SELENOS, SLC39A11, N4BP2L1, CTDNEP1, RAB4A, MNAT1, AIDA, CDC50A, TLCD1, ZNF121, POC1B, PBDC1, C1QTNF1, STX4, C4orf33, TCF7L1, GYPE, ID2, RETSAT, ASPA, ZNHIT3, TEAD2, CDKN3, DKC1, ZCCHC2, PCDHB13, ZNF667, SENP6, ZNF629, VAX2, MAPKAP1, TBC1D22B, GBA2, RBM44, CUX1, HK2, CDK16, PHLDB3, PRDM15, USP36, ISYNA1, MTA1, ZNF394, EPM2A, KRT10, CDK2AP1, MNS1, USP18, QRICH1, CAAP1, AMZ2, IL4R, PPP1R9B, ATG4C, CREB3L4, TFAP2E, DHFR, RPL10A, ROBO4, ABHD10, PLCL1, CNBP, RNFT1, GALK2, APMAP, CCT6B, HMGN1, HNRNPK, TMEM69, LAMA1, LGMN, SLC2A6, TMED9, GPR155, NCOA2, SUMO1, C3orf18, MMP2, FKRP, TGIF1, ATG16L2, TPBG, UVRAG, MESD, EBNA1BP2, PSMA1, SNAPIN, RCE1, HSPBAP1, PCSK7, NTHL1, MAPK10, CFAP68, GOLGA8A, MRPS23, C18orf54, DDX42, PDGFRB, PLXND1, AKAP8, STX6, TUFT1, PAXBP1, SLC66A1, AP5Z1, KBTBD11, GMPR2, TIPARP, BRD3OS, GTF2E2, KIF11, MAP2K7, KAT7, NOTUM, TMED4, FRA10AC1, CNNM3, SLC12A2, HNRNPC, RTN4, RPS27, KIFC1, CIAPIN1, CMTR1, CEP41, RHBDF2, DCAF4, ACHE, FHL2, NBPF3, MRPL38, EPHA2, ARHGEF25, LMOD1, TXNDC9, SLC47A1, TMEM50A, TXNDC5, ENSA, SETD1A, SMPD3, BBOF1, CFAP221, CTSK, ZNF529, THAP10, LYPD5, CREBL2, SESN1, PHRF1, MAB21L1, EPHA4, APELA, TRIM22, ZNF814, GTF3A, SLC9A8, TNFRSF10D, UBE2E2, C12orf75, SEPTIN1, H2BC12, NDUFAF6, TIMM9, DDB2, FAM161A, NDFIP2, IQSEC2, HGS, EGR1, METAP2, MMP11, MFSD2A, SCMH1, GTF2B, FAM220A, C11orf58, AFG3L2, ZNF397, TMEM181, DSE, NDUFAB1, PPIL6, DYNC1LI1, LCOR, CXCL2, ABCA12, ZNF519, RPL22, ZNF22, DORIP1, ALDH3A1, HPS6, PLK3, TRMT9B, ZNF839, PES1, ANKRD26, JUNB, SMIM29, SMIM7, MINDY1, ZNF438, ZSCAN16, MSRB1, FUCA2, CARHSP1, KIAA1191, MLST8, CES2, ITPK1, GEMIN4, TNPO2, EIF2AK3, USP15, SAV1, FOXF2, SLC4A11, LRRC8A, ERP44, PTH2R, VMA12, CIRSR, METTL8, ETV2, TOR1B, SLC29A4, ZCCHC7, ABI2, EN1, CNTLN, EVA1C, SCAMP2, SEPTIN6, MDFIC, YIPF6, VCL, TMEM120B, PIGG, CUL2, COLGALT1, NLGN3, CLPTM1L, PPP1R3D, ANKRD50, NOP2, APEX2, CABYR, SLC30A6, PSAP, SLC13A4, TMEM259, IL17RA, IFNGR2, EEF2K, PILRB, TXN2, GPN2, TTC9C, FGFRL1, CLBA1, TRIM69, TSPAN11, FAM50B, BCL11A, TXNDC15, FRMD8, TTLL5, SENP8, FOXO3, PAFAH2, UNC50, SOCS1, ZER1, DDX18, MORC4, VWA5A, ZNF799, LMNB1, UCK2, FOSL2, TRAPPC4, ARHGAP22, SMARCAL1, ACSL4, SOX4, KIAA1143, OPHN1, MIER2, FOSB, HSDL2, ERF, MUS81, MTRF1L, EML2, TMEM201, AHCTF1, TMEM59, ZNF630, SEMA6B, NPHP4, RNF19B, RWDD4, IFITM3, C17orf58, TRMT10C, ZNF337, UBE2B, NUDT18, SLC35E3, TP53, TTC7A, ITGB1BP1, TM2D3, GABARAPL2, SOBP, SMAD1, MCU, FRRS1, PARL, DNAJB1, DCTN6, CCN1, SPAG16, MYBL2, CDC25C, CHIC2, AK6, PPDPF, SPRY1, HEMK2, NDUFAF8, LEMD2, NUPR1, BLCAP, STX1A, MACO1, NPTXR, RNF14, TM7SF3, NEK6, PROKR1, GALNT7, SLC39A1, LMBRD1, SEH1L, RPL22L1, DUSP1, SEC61A2, CEP112, GBA1, KIAA1328, SLC35A5, UXS1, TRIM35, MGARP, SOAT1, TADA2A, NSRP1, GPATCH4, KXD1, SAMD13, STMP1, FBXL4, LIMK1, MSANTD2, RETREG2, LRRC41, EIF3H, TCTN3, PIK3C2B, NFIX, YPEL3, PIEZO1, RAB42, CTBS, MMADHC, CLEC2B, STOM, UBTD1, RPP25L, GGACT, KIF1B, LENG9, ELAPOR1, NUP43, PHETA2, B4GALT3, PCNP, LAPTM4B, BYSL, FAM185A, DPM1, ZNF502, THAP2, HNRNPA0, TTC5, SSR1, SETD4, TBC1D15, TCEANC2, ROGDI, SUMF1, CBX3, LAPTM4A, RRP15, LETM1, UQCC1, AK3, KIF15, HPF1, TMEM131L, PIMREG, JUN, RBM28, CAMK2N2, VBP1, MEX3D, BBIP1, ASTN2, IRF4, SRGAP3, PHF13, ZNF304, NABP2, CEBPZOS, IMMT, CENPU, PRKAB1, RRP36, DHX15, FBXO48, SNAPC5, STRADB, NREP, HDDC3, PSMG1, BRF2, MARCHF2, NYNRIN, TMEM230, RFXAP, NT5DC1, TSKU, COA4, H2AC11, ZNF143, SAYSD1, GINS2, IFT57, GLB1, PDPR, ADAMTS13, TMEM87A, TTC19, PPP2R2D, LSM1, PTGES3, FHOD1, TYMS, PSMD1, SFT2D1, PTCD3, GIN1, PLIN4, CPEB2, ADCY4, TXN, NOPCHAP1, KHDRBS1, RECQL4, PPT2, PNN, KHSRP, CORO2B, MED31, INPP1, BTBD2, ZNF135, OSBP, CRIP1, NRGN, ERGIC2, OXSM, MIGA2, SUPV3L1, ZNF322, C18orf21, ABCF1, NSUN6, KLHDC9, POLR1C, RABGGTA, SDHB, GPANK1, HSD17B12, SKA2, CEP55, TAF9, FMO2, ZMYM1, SETD6, ASF1B, PHTF1, FEZ1, STYXL1, KLF7, PSMC6, RCN1, ATG4A, MND1, PRMT2IP, H2AC6, DHRS4L2, EIF1AD, RAB20, RRN3, UTP18, ORMDL1, NIM1K, TMEM128, GARRE1, FAS, BCAP29, IFIT2, RARS1, IRF2, MUL1, ZCCHC17, LRRFIP2, FBXO8, BEX4, KLF2, CNTNAP1, ZNRF1, RPP38, GNPDA2, GBE1, SLC25A42, EFCAB6, MAP1LC3B2, ATP6AP1, SLC35B1, DNAI3, MYRIP, ILKAP, NXPH3, GAR1, BEND6, EI24, TPX2, GTF2A2, NRBP1, MAP1LC3C, TVP23C, MICU3, KRCC1, SLC45A3, MSANTD3, SLC16A3, CEP68, C1QBP, GPR88, ESYT1, CENATAC, ATAD1, SLC9A1, CCNG1, PRDX4, ZNF501, PLXNB3, SMG9, DHDDS, PANX1, CDADC1, B3GNT2, MLH3, STING1, NFS1, B4GALT4, ARMC12, ALAS1, CDKN2C, CD164, TMED7, LIX1L, CDIP1, ACYP2, TXLNB, C17orf75, GON7, ZSCAN30, PTCHD4, IER5, ATL2, ANLN, FAM168A, NPIPB3, DENND10, COG1, NUDT3, SLC30A5, SLC20A1, FBXO27, TRIR, JDP2, CNIH3, ACSL3, DDHD1, NTPCR, RPL28, CDT1, FBXL22, LLGL1, PTPRE, STON1, DNAJC2, ROBO3, TXNIP, SYTL3, SH2D5, MRPL53, VPS72, BDKRB1, LAMC2, NAPEPLD, ZCWPW2, RASSF4, RPS23, SVIL, GCK, SH3RF3, ZNF133, PFDN4, PIP4K2C, MINK1, TMEM9B, E2F8, LSM2, TRERF1, SGPP2, ACOT4, AURKA, TMEM68, CCDC167, MSMO1, NIT1, RGCC, SDHAF4, CEP126, TAF6, ARRB2, RCOR2, CSRP1, POLQ, PTCD2, PSRC1, ATP13A1, MYL6B, ATP8B1, PPP1R3B, AMER1, SYF2, TIGD2, TXNL1, GTSE1, SUPT7L, RERE, EXTL2, JRK, MAFK, SLC35G2, ATG101, MACROH2A1, AURKB, TNFSF12, GAN, DCAKD, DISP1, LAMB1, METTL21A, SEPHS1, TTC7B, ZNF202, KDELR2, PRNP, DYNLT3, MESP1, DCAF1, NEFL, RADIL, MRPS16, LSM3, STPG1, EIF2B2, CENPM, PLPP5, APH1B, KCNMB4, RAB1A, RAG1, PCED1B, PAN3, SPA17, POMGNT1, ZBTB4, SMUG1, CLN8, DRC8, SKA3, RAD54L2, C3orf52, COL7A1, AMBRA1, RARA, MPG, ATG13, CREM, PEG10, PACS1, THNSL1, ZCCHC4, PPP1R14C, MYO6, IFT38, SERPINA5, ZNF585B, EEIG1, MYOM1, NME6, IRAK1BP1, ACOXL, GNAI1, KPNA4, ACAT1, SUN2, INKA2, DTWD1, DEPP1, BANF1, GOLIM4, ZNF224, CYFIP2, ZSCAN26, BIRC5, NEU3, BORCS7, LEPROT, SNW1, KANSL2, TESK2, ZNF524, LRTOMT, ST13, ATP6V1E1, CHRAC1, TRMT1L, CDC26, ZNF358, MMAA, ETAA1, TLK2, DYNC1I2, DIPK2A, PLXNB1, RIF1, UTP3, DOLK, DHX36, KCTD1, ZFP2, ARFGEF3, C14orf119, PUS1, EHHADH, MED27, AIFM2, PRC1, CATSPERG, POLL, VPS33B, HIRA, RPL36, WDR75, AGA, JAM3, UBIAD1, TMX1, TRIM65, TMLHE, PTP4A2, CHD7, PNP, SLTM, PLCD1, ICE2, LXN, UTP15, ELOA, LTO1, TWNK, MDM2, TTBK2, SLC25A13, PSMB2, RPS27L, ZNF689, ZNF222, MRPL49, RNF7, VTI1B, ECHDC2, CTDSP2, SLC2A4RG, NT5C3A, CASP3, TADA1, KIF24, CTNNB1, LBR, AKNA, ENOSF1, CCNDBP1, EVI2A, CGRRF1, FAM117A, GLRX3, SOX15, SCAMP3, RPN2, TSPYL2, ZNF79, IMPA2, TCF7L2, POLR2B, RBM12, NOP10, SPC25, GSS, NHSL1, ZFP90, SNPH, KATNAL2, ADAM9, ZNF497, ZNF211, FLVCR1, RCCD1, EPS8L2, ANKRD65, GINM1, HSPA4, HDAC10, RFX7, SLC25A51, S1PR3, SNIP1, CD46, EXOSC2, FBLN1, MROH6, FAM86B1, MYPOP, LFNG, APLP1, CANX, VCP, GHITM, RNF121, DNAJB9, RDH14, TRAF6, SUMO3, ALDH1A3, PTMS, CCDC90B, JPT1, ATP1B3, RRM2B, C4orf46, TRMT10B, STMN1, UBA5, MED17, ZBTB25, CAMTA2, ELMO3, TMOD2, SRPRA, TATDN1, TMEM115, PPP6C, PIDD1, FBXO5, MSX2, ZNF316, ARMC10, CEP170B, PRDX3, TMEM186, RNASEH2B, EIF4A3, WDR74, TTK, IRAG1, ATP8B3, SLC52A1, CBARP, PRPF40A, CHCHD3, SACK1G, AGAP4, APOBEC3F, CLP1, PNPLA8, TBX15, ARPIN, SLC35F5, DUSP22, WDR55, UCHL3, IGFL3, SPPL2A, LRRC45, SLC39A7, ZNF512, TAX1BP1, PPP2R2A, TLE5, GOLT1B, LRRC42, STARD3, KIN, PCGF2, LSM14A, TMEM217, CHD8, PDK2, ST6GALNAC6, OMG, PTS, CENPC, ASCC3, TTI1, WDR59, LRRC37A3, PURA, ZC3H6, SGSH, MINPP1, MAIP1, KCNQ3, HMGB2, ILF3, FOXP1, ZNF688, PTEN, NUP35, MED18, BCL3, BEND3, ZMPSTE24, SSBP2, ZNF599, SERINC1, ADAMTS6, USP21, TRIM45, ZNF544, GLRX2, UBLCP1, SOX13, LDB2, PPIF, BTN3A2, EVL, DHX16, SURF4, TSR1, MIS18A, VASN, IFT22, ANXA4, MARCHF6, MRPS7, LEMD3, PLXNB2, CHTOP, GUCD1, TMBIM1, ECE1, MID1, IRF7, LAP3, PDP2, ZNF575, LTAP1, ZNF500, CLEC2D, SLC30A1, SNX7, H3C10, LUC7L3, PLPBP, ANP32A, TMEM97, CCDC51, NUFIP2, POM121C, C1orf21, ANAPC16, DBP, TUB, RRBP1, POLR1D, ZNF761, NECAB3, NINJ1, WDR43, MYDGF, CCNC, TAF5L, MRPL9, BRIP1, TSLIG1, ANAPC13, TARS2, SRSF11, AXIN2, RNF103, TSPAN1, GNPTAB, RXRA, IRAK4, PSMA4, PGAP2, SDC1, MRPS31, POP7, TSC22D4, ZNF346, S100PBP, PRCP, EMP1, AKT1, KDM4A, KATNB1, SLC26A6, NKRF, SLX4IP, TM2D1, IFT20, GPR4, BAG1, EIF4EBP3, URB2, ARL1, UPF1, BICRA, CSRNP1, ATP6V1C2, LRRC28, TM9SF3, METTL15, PIPOX, FASTKD2, XRCC6, ADAMTS7, PIGB, HSPA14, TAB1, NCALD, EMC7, TMEM117, RAP2B, PPM1F, DGCR6L, LAMP2, RHOT1, ASB6, IRGQ, ZNG1B, FAM13A, PSEN1, TNFRSF10B, SPATA18, H2BC5, CRLS1, SMIM14, MPHOSPH10, LNP1, TMEM63B, HCFC1R1, NAA25, LONRF3, EFTUD2, CSRNP2, COPB1, DIS3, PCDHB4, RAB11FIP4, EIF3B, EMC1, ZFHX2, LSG1, HSCB, IDO1, JKAMP, HACL1, HEXIM1, DERL2, THOC1, GGNBP2, HSPA4L, SLC37A3, MRPL33, ZNF32, LSM10, XPO7, PHF19, C11orf68, RRP12, LANCL2, NSF, MGAT1, ZNF512B, PISD, NUBP1, NEURL1B, SNRPB2, RELB, TMEM126A, TMEM203, ZNF282, MAML3, LIAT1, GRWD1, INSYN2A, COBLL1, CDC5L, PAFAH1B3, REXO4, CLCN6, PLCB2, DDOST, GPAT4, COA6, RHOU, ARPC1A, BCL2L1, EIF1B, TRIM33, ATP2B1, TRAM1, HAUS5, PPM1D, C8orf48, MRPL50, SNRPD1, ETFBKMT, GLT8D1, OTUD1, QSOX2, SLC25A43, ZNF574, REXO2, SDHAF2, TFE3, LYPLA1, ARID3A, TDRP, CCDC71L, CTHRC1, NOTCH1, MDM4, EXT1, PCMT1, TAF10, OSTM1, DEPDC7, SYNE2, DECR2, DDX31, TMCC2, CAP2, PPP4R3A, MEDAG, REPIN1, ACER2, CLASP1, PLA2G15, MFSD11, SELENON, RSRC2, POFUT2, CEP43, CEP250, H1-2, PDE4A, EXOC8, PTDSS1, OPN3, DCAF13, ZNF462, TMBIM6, NPTN, SELENOF, MAP4K4, MTHFD1L, MAP10, RNF216, CCNI, ST7, ADCY3, CACNA2D4, JAZF1, CAPN15, LINS1, TSPAN6, ABCA5, HNRNPA3, HJURP, ATP6V1G1, CCDC71, UBE3D, NUDCD3, POFUT3, TFB2M, SPATA7, ZNF700, ATG3, GDF5, ZFYVE28, NCDN, CDCA5, MYO18A, SLC15A4, TMEM39A, POGLUT1, NCK2, AP1G2, XPNPEP1, MARCHF8, DDX3X, SKI, ZNF234, NRG4, ZNF549, FAP, NIP7, SWAP70, CGNL1, METTL9, POP1, KCTD18, KBTBD3, LCMT1, STN1, RPS3A, MXI1, ITK, USP28, CISD3, CD82, IFIT1, HNRNPUL1, SLC2A1, TMEM33, SLC35A2, VCF2, NUMA1, TPRKB, NOP16, TRIT1, TPGS2, TOMM20, F8, FBXW7, BRPF1, PTPN18, H2AZ2, UMAD1, MMACHC, CCNA2, TMCO1, UBXN4, PGBD4, KLHL27, PDLIM3, DZIP1, DPH3, MRPS27, CARD8, PREB, TRIM32, C1D, GIMAP2, ZNF93, MRPL39, LDLRAP1, PRKRIP1, UQCRFS1, TSLP, SLC19A2, TMX2, GTPBP4, IPPK, TUSC3, ANAPC7, LAMA4, PHACTR1, TNFSF9, CEP15, C2CD2L, TBL2, CDK1, UPP1, PPP2R5C, LRRC66, ARHGAP28, CAMK2G, CERS5, CBY1, CLCN7, TRIM62, C1GALT1C1, COL9A2, ACAD8, INKA1, FAM149B1, BTBD10, DDAH2, ZNF827, RPL13, LAPTM5, CDS2, TCHP, NAIF1, ZNF618, SAR1B, MMUT, EVI2B, TBC1D2, PCNX3, FCGR2A, BTBD6, C9orf85, THPO, BTBD8, PAPPA, PHLDA3, PRMT9, FPGT, PSPH, CRIPT, TMEM41B, ZNF706, NR2C2AP, PSMD10, FGD1, ACOT13, RNF135, TCF3, PCGF6, ENKD1, SAPCD2, CCNH, DNAAF5, TTC13, COTL1, ATAD3B, CSPG4, MRPL13, CCDC184, DDR1, SNX3, MFSD1, TMPPE, PTPRN2, SELENOW, EMC3, RARG, TMEM41A, POLR3F, ZNF26, CFAP263, CYP3A5, ZNF324, BCL2L13, MRPL36, CPNE8, SELENOI, DRAM1, RASL10B, SLC49A4, MAZ, SAFB, RIOK3, SLX4, SF1, VIPAS39, FLYWCH2, CCDC157, RAD17, ARID5B, TYW5, QTRT1, NOMO1, TMX3, MKS1, ZMYM3, ZNF526, ZNF654, ATP9B, GLRX, SAR1A, SMYD4, PXMP4, METTL13, PAK4, ZNF532, TCEAL1, CHPF2, CREB3L1, BTN2A2, SUN1, CLPTM1, ZNF749, CEP19, CPT2, VASH2, THRA, TACC3, PIERCE2, ADAT2, TAMM41, CFAP418, ERVK3-1, SMPD1, P4HA2, DCUN1D2, FAM120AOS, CC2D1B, PGM1, RGS14, SLC71A2, EID2, RALGAPB, NEIL3, CDK5RAP1, FAM53B, ZNF469, SNX4, HNRNPL, SLC35B2, PSMD11, FAM131A, SNX14, PRPSAP2, MORC2, MRFAP1, GBP2, CDC45, PRXL2B, UQCRC2, NOC3L, BRD1, C4orf36, DNTTIP2, CCT6A, SLC35A3, NDUFAF4, CD55, GCSAM, SNX2, APOL3, ZCCHC10, PRDM10, GBP1, N4BP2L2, HMGXB3, TRAF4, ITFG1, LOC101927345, BCL2L2-PABPN1, PYGO2, WDTC1, TDRD6, NR2F1, PSMA2, NECTIN3, SSH2, PDCD11, FABP5, TMED5, TTC33, UHRF1, CCT2, EPB41L1, POLE2, SOX12, NAA15, HIRIP3, OAZ1, YAE1, SLC40A1, MARK3, SSBP3, AP3S2, SLC71A1, FADS3, ISCU, DHX30, NFATC1, RAE1, HSP90AA1, ALG2, TM9SF4, ATG2A, SRGAP2B, ATP6V1E2, CC2D2A, COQ9, MLLT6, SPC24, STEEP1, SPG7, CDH8, NKX6-1, ARHGEF28, CDIN1, RIPK1, TIMM17A, GPHN, MYADM, HSPB6, NOXA1, STK10, NHSL3, GANAB, KIF18B, PARM1, CTR9, PIK3CB, TJAP1, DOT1L, FRZB, SGCB, TRPV4, POFUT4, RIBC2, C18orf32, MAP3K1, TOMM40, HMGN2, IVD, DNAL4, SMIM12, ZC3H15, FNDC10, UTP6, LY96, BUB1B, TK1, MARK4, APOLD1, NUSAP1, CLNS1A, MPZL1, RETREG3, SEMA4C, BMP2, TBL1X, PLAAT4, KLHL21, DOCK3, DNAJB11, RPUSD3, CAMKK1, RNF13, MKI67, MRPL20, SLC17A5, KSR1, ZNF432, SGO1, LUM, SOCS3, PHYHD1, KIF20A, RNF5, TINF2, SURF6, RGS3, SIRT1, R3HDM2, KRT17, DDX27, ZBED11, GPC1, CCT8, NAALADL1, ZFYVE27, EIF2AK1, TRIAP1, CCPG1, PAAF1, TEX10, BPNT2, RNF214, LAYN, SERPINE2, SLC36A1, TMEM138, GTF2E1, POPDC3, CEL, FBXL20, ZC3H4, SF3A2, ELMOD3, ECD, SIX5, HLTF, DUSP19, PAPLN, SLC2A9, ZNF354B, MMP14, NUDT12, ECHDC1, LRRC75A, NT5DC2, ZNF335, ARB2A, DTL, ACTR10, RALGAPA2, KIF3C, EXT2, SLC30A7, NOL7, FBXO31, RRS1, BLOC1S5, IMP4, THAP8, EFNB1, CNRIP1, GPX4, BASP1, ACLY, SEC61A1, SUCLA2, P4HA1, CALCOCO1, ESYT2, TAF7, TTYH3, ACBD4, SF3A3, PBX2, FANCF, NR1D1, RHNO1, CYB561A3, TRAPPC14, ANAPC4, GDF15, OVGP1, RAB5B, PAIP2, TMEM219, NOP14, SLC25A23, CD58, DHX9, CDKN2A, SRRT, LRPAP1, SERINC3, CLEC16A, GAL3ST4, FTL, EWSR1, RBM25, RAB30, ZNF563, RABGGTB, C22orf39, HINT1, KIF27, NRDC, HUNK, NMD3, SATB2, ARHGEF9, RNF144A, ACBD6, CLUH, CTF1, RRP9, POLR2M, MSH6, NCBP2, ZNF146, RAD23A, ELF1, ASXL1, RMDN3, CPSF4, ALAD, LURAP1L, MAF, DHX29, SLC25A44, IST1, MOSPD3, BTD, EEF2, CHMP5, TCF19, CDC20, CDKL5, NRROS, PNO1, RGMA, LHPP, PTRHD1, RPAP2, SLC22A23, TSPYL5, RNF139, SRP68, PSMC2, PHF2, CCDC125, TOB1, ELAC1, PUM3, C2orf81, NOCT, NDUFB3, UPF3A, PSMD7, CASP10, PDCD2L, COA1, DHX37, SPATC1L, MTA2, TMSB10, TCERG1, TOR1A, MAMDC2, PTPN2, NFASC, VWCE, BCCIP, TERF2IP, DAP, DFFA, BTG2, SSU72, RRM2, DHRS2, PLCD3, DDX55, IK, PIGBOS1, SORBS3, CHCHD4, NOP58, LCA5, PSPC1, DDX1, MTHFD2L, IFNE, ARL6IP1, NFKBIL1, HMGCR, BET1, ARPC5L, CTBP2, RTL8A, TENT4A, PUS10, GRB10, SKP2, SPPL3, FDXR, MAPRE2, YIPF4, GLTP, TBPL1, PRIM1, LYRM2, JAKMIP3, ZNFX1, ESCO2, DLG4, EIF5B, ELOVL2, CYP26B1, OXNAD1, PATZ1, MED23, TAF5, BANP, VEGFB, RHPN2, ADPGK, SEC23B, URGCP, QNG1, CCDC28A, SC5D, LSM4, STT3B, IFITM2, NOP56, IDI1, CCDC92, CHCHD10, DDX20, PRAME, UNG, KGD4, GNG2, CDKN1A, OXLD1, PBX3, CCNY, UBE2O, TET3, CCDC28B, TDP2, CRYZL1, EEIG2, SEC22A, PMPCA, SKA1, LYRM1, CROT, DERL1, CEBPZ, MYH10, EDA2R, NSDHL, ARF5, AFMID, APOBEC3B, CASP7, GUK1, CDCA7, NSL1, TRIM11, ZFP41, LAMTOR1, TNFRSF10C, CNKSR3, PHF21A, ATP6V1D, ITGA3, ACP1, PAQR5, GRIPAP1, SLC33A1, ELFN2, CTDSP1, GPR68, PPAN, HEATR5A, GFM1, MAP3K10, HOXD8, CBR4, MAP2K5, POMT2, ZBTB11, SUPT5H, MBD5, FZD6, ZNF362, ELOVL4, YBX3, EIF3M, NCAPG, CTXN1, NFIA, H2BC18, CLUL1, JHY, ATP2C1, SPACA9, SPIRE2, ZNF286A, POLB, SEC11C, POLG2, ZBED3, UBC, TSHZ1, CLK4, AUTS2, ZNF865, WDR73, CYB5R1, MTRFR, SLC35E2B, PDCL3, KPNA1, PDGFC, SLC38A7, CCT7, SRPRB, NIPA2, SLC22A1, SH3BGRL, C10orf88, WASF2, HOXD11, TCFL5, GUCY1B1, PLK2, MTIF3, BOD1, IKBIP, EFCAB11, KAT14, ZNF610, DPEP1, BCL9, NOL6, FZD7, SLCO4C1, CCDC68, IQCE, XRRA1, ZNF274, RPS4Y1, ATN1, RPS27A, SRD5A1, RRAS, ATP6V0D1, CDKN1C, SRM, DZANK1, MEPCE, ATP6V0A2, TOM1L2, DHX32, PERP, CFAP20DC, SATB1, EFS, IWS1, DYRK3, TM9SF2, AGFG2, MCMBP, WFS1, RAC3, C19orf25, ZBTB18, APOBEC3C, NUCLEOLIN, GTF2F2, PKD2, ZNF843, PPIL4, AMOT, TRIM68, IL1RAP, ETV3, LRP12, PHF5A, SUGCT, USP10, CCDC89, HMGCS1, TTC23, NDUFS4, STXBP1, ATP6V0A1, PI4K2A, C5orf15, USP14, H2AX, CD59, FBXO6, LYNX1, SLC22A4, GYG1, FAM20A, CLDN1, CCDC34, MPC1, NTAN1, SPIDR, COX18, MRPS18C, NIBAN2, ARID4B, CDCA8, RNF122, USF2, XPO5, BBC3, MYD88, OSBPL3, ILF2, RRP1, KLC1, B4GALT2, PRR13, ZNF608, CBX1, CNPY2, ZNF649, SON, KDM5C, USP39, RPF1, PXDC1, CISH, OSGEP, FST, S1PR2, SMIM8, ZNF280D, TNFRSF11B, SLC38A12, PTPRU, SLC16A1, POLR2C, KDM5B, DDX24, RIOK1, RNF145, BIVM, TTLL1, RAB7A, PSME3IP1, PABPC4, IPMK, VCPKMT, EIF4B, UCN2, SMARCA1, PRR16, LYRM7, AARS2, ZNF596, PHF23, MYBBP1A, GOLPH3, BRI3, IRF2BP2, NEK2, FTH1, SEMA3B, RSL1D1, FAM111B, POU2F2, RBMS2, CENPA, FBXO17, SLC39A6, SRSF4, FOXM1, GPS2, H4C8, ERLEC1, PRKRA, BLOC1S2, MRPL3, LYSET, GLIS1, TMEM43, ANKZF1, KICS2, FBXO22, METRN, MIER3, ETNK1, PCNA, GALNT5, LARP4B, SNAPC3, RTP4, TFIP11, RDH10, LAMP1, SRGAP2C, PSTPIP2, RFTN2, LGI4, MAN1B1, DGKA, PAIP1, GEMIN6, LY6G5B, PWP1, DCAF8, MAMDC4, SMU1, ARHGAP20, PPFIBP1, ST3GAL3, NME4, DPY19L3, THSD1, TRIM3, ATP6AP2, TMEM248, MTNAP1, PDE1A, SFT2D2, TXNDC11, RBM43, OLFML2B, TAF12, CMTM6, RNF149, TNS2, TCAIM, ATXN7L1, ZNF213, PRR14, SLC35H1, FAM124A, TP53INP1, SLC25A25, ATPAF1, GOLPH3L, DNAAF10, SNRPG, ZNF704, MAPK9, SLC27A4, ADHFE1, NEK11, ZNF428, SERP2, RBM26, SLC35F2, HK1, SLC4A1AP, APLP2, SORD, AHDC1, ALG10B, TIGAR, CACNB3, TATDN3, KDSR, STXBP3, EIF4EBP2, YIPF5, TAF7L, DENND2C, IL22RA1, IQCK, ZNF277, WDR31, PROCR, ZNF682, RPL30, WIZ, BAD, CENPH, M6PR, RSAD1
Column: 109_2020_1937_MOESM2_ESM.xlsx-all_data_0N-genes
Caption: (XLSX 46980 kb)

Paper: PMC7769790
